Paper: PMC8883585
Gene lists read by software from the paper's tables and supplementary files (Rummagene). Names were converted to human gene symbols, whatever the organism studied; row order is not kept.

Column: ie1c04501.nxml--Unnamed_0
Caption: steps (avoiding overflowing) until reaching the nominal load of each batch as reported in **Table 2**  Ruthenium Incorporation ConditionsC6C7C8C9C10
Genes (8): C7, C5, C3, C12orf57, C9, C4A, C6, C2
